Gene lists read by software from the paper's tables and supplementary files (Rummagene). Names were converted to human gene symbols, whatever the organism studied; row order is not kept.

Genes (8): AIF1, TNF, PSMD4, IL6, YWHAZ, TSPO, SGK1, TGFB1
Column: mmc2.docx-2-NCBI_Gene_Symbol

Paper: PMC12491803
